Paper: PMC12722494
Gene lists read by software from the paper's tables and supplementary files (Rummagene). Names were converted to human gene symbols, whatever the organism studied; row order is not kept.

Column: 10753_2025_2341_MOESM2_ESM.docx-0-Antibody_Name
Genes (6): ACE2, CCL2, GAPDH, ACE, AGT, CYBB
